Paper: PMC3563956
Source: Rummagene, which extracts columns of genes from supplementary tables. Genes are given as human symbols even where the study used another organism, and not in the table's order.

Column: 12015_2012_Article_9365.nxml--Gene_name
Caption: the expression of known MSC surface markers such as (CD29, CD44, CD73, CD90, CD63, CD7**1**)  A list of the expression patterns of various cell surface markers expressed in the human bone marrow stromal (mesenchymal) stem cells (hMSC) immortalized with human telomerase reverse transcriptase gene (hMSC-TERT), non-immortalized hMSCs sorted for the marker STRO-1 (hMSC-STRO+), stromal cells isolated from adipose tissue (hATSCs), adult dermal skin (hASSCs) and neonatal foreskin (hNSSCs) and fibroblasts cell lines HFF and BJ. Cluster I: expressed in hMSC-TERT and hMSC-STRO+, cluster II: not expressed in hMSC-TERT and hMSC-STRO+, cluster III: only expressed in hMSC-TERT, cluster IV: only expressed in hMSC-STRO+. + = gene expression detected, − = gene expression was absentCD166CD13B2MCD276CD44CD58CD63CD82CD97CD99COL1A1COL3A1CD105HLA-ACD50CD119CD121aCD49aCD49cCD49eCD103CD51CD29CD18CD56CD304CD73CD140aCD112CD113RUNX2CD98CD71CD90CD120aCD106BGLAPCD110CD34CD36CD38CD4CD9FLT2HLA-DRB1HLA-DRB3HLA-DRB4HLA-DRB5HLA-DRB6IBSPCD54CD121bCD25CD122CD123CD124CD126CD127CD11aCD61CD104CD309CD146−CD271CD31CD133CD45CD62eCD62lCD62pCD120bCD164CD115HLA-DRACD49bCD49dCD117SPP1CD14CD15CD102
Genes (78): ALCAM ANPEP B2M BGLAP CD109 CD14 CD164 CD276 CD34 CD36 CD38 CD4 CD44 CD58 CD63 CD82 CD9 CD99 COL1A1 COL3A1 CSF1R ENG FLT1 HLA-A HLA-DRA HLA-DRB1 HLA-DRB3 HLA-DRB4 HLA-DRB5 IBSP ICAM1 ICAM2 ICAM3 IFNGR1 IL1R1 IL1R2 IL2RA IL2RB IL3RA IL4R IL6R IL7R ITGA1 ITGA2 ITGA3 ITGA4 ITGA5 ITGAE ITGAL ITGAV ITGB1 ITGB2 ITGB3 ITGB4 KDR KIT MCAM NCAM1 NECTIN2 NECTIN3 NGFR NRP1 NT5E PDGFRA PECAM1 PROM1 PTPRCAP RUNX2 SELE SELL SELP SLC3A2 SPP1 TFRC THY1 TNFRSF1A TNFRSF1B VCAM1

Column: 12015_2012_Article_9365.nxml--Marker
Genes (67): ALCAM ANPEP B2M BGLAP CD14 CD164 CD276 CD34 CD36 CD38 CD4 CD44 CD58 CD63 CD82 CD9 CD99 COL1A1 COL3A1 CSF1R FGFR1 FUT4 HLA-A HLA-DRA HLA-DRB1 HLA-DRB3 HLA-DRB4 HLA-DRB5 IBSP ICAM1 ICAM2 ICAM3 IFNGR1 IL1R2 IL2RB IL3RA IL4R IL6R IL7R ITGA1 ITGA5 ITGAE ITGAV ITGB1 ITGB2 ITGB3 ITGB4 KDR KIT MCAM MPL NCAM1 NECTIN2 NECTIN3 NGFR NRP1 NT5E PECAM1 PROM1 PTPRC RUNX2 SPP1 TFRC THY1 TNFRSF1A TNFRSF1B VCAM1

Column: 12015_2012_9365_MOESM8_ESM.xls-hMSC-TERT-Elements_only_in_hMSC-TERT
Caption: details of these groups of genes and associated pathways are presented in supplementary Table **2**  Spreadsheet 1: List of genes specific for hMSC-TERT. Spreadsheet 2: List of genes specific for hNSSCs. Spreadsheet 3: List of genes specific for hASSCs. Spreadsheet 4: List of genes specific for hATSCs. Spreadsheet 5: List of genes in common between hMSC-TERT and hNSSCs. Spreadsheet 6: List of genes in common between hMSC-TERT and hASSCs. Spreadsheet 7: List of genes in common between hMSC-TERT and hATSCs. Spreadsheet 8: List of genes in common between all samples expect for hATSCs. Spreadsheet 9: List of genes in common between all samples (XLS 397 kb)
Genes (541): AAAS AASS ABCA3 ABHD2 ABHD3 ABL1 ACAD10 ACOT4 ACTR3B ADAMTS6 ADCK5 ADGRE1 AFAP1 AGPAT3 AJUBA AKR1B10 AKT3 ALG10B ALOX5AP AMT ANK3 ANKRD1 ANKRD20A1 ANKRD26 ANKRD40 ANKZF1 ANO8 AP3M1 AP4M1 APBB2 APLP1 APOM APOOL ARHGAP17 ARHGAP28 ARHGEF28 ARL4C ARRDC2 ARSG ASB7 ASF1B ATF4 ATP5MC2 ATP6V1B1 ATP9A B3GNT2 BBS7 BCHE BCKDHB BCOR BGLAP BICD1 BLM BMP2 BRI3BP BTBD9 BTN2A1 BTN2A2 C1QTNF1 CACNA2D3 CARD8 CASD1 CASP7 CASP8 CBY1 CC2D1B CCAR2 CCDC110 CCDC126 CCDC24 CCDC85A CCNDBP1 CD163L1 CD24 CDC42SE2 CDCA2 CDH10 CDK5RAP1 CDKN2D CELSR3 CENPE CENPK CENPQ CENPU CEP120 CEP152 CEP170 CEP68 CEP70 CEP83 CEP85 CFI CHD2 CHIC1 CHTF18 CLDN1 CLSTN2 CLTCL1 CMTM8 CNTNAP3 CNTRL CPAP CPSF6 CPT1B CREBBP CRELD1 CSAD CSAG2 CSF1R CT47A6 CT47A7 CTH CTRC CXCL16 CXCL6 CYP2E1 CYP2R1 CYRIB DCLRE1A DDX11 DEPDC1B DEPDC7 DERPC DHX35 DLGAP2 DLX5 DNER DOCK9 DPH2 DPP8 DPY19L3 DRC9 DTL DVL1 DYRK2 E2F2 EDIL3 EGFL8 EHHADH ELMOD3 EPHB1 EPS15L1 ERAP1 ERCC6 ERCC6L FAM110A FAM133A FAM76B FANCI FBXO46 FBXW8 FECH FERMT1 FKBP7 FLVCR2 FPGS FPR1 FRMD5 FUBP1 FXYD6 FZR1 G2E3 GABBR1 GAGE12I GAGE4 GAS2L3 GATC GGA1 GJA5 GK5 GLT8D1 GLYATL2 GLYCTK GNRH1 GOLM1 GPATCH2 GPHN GPHRA GPR37 GRB14 GZMH HAS1 HAUS7 HELLS HES6 HFE HMGA1 HOXA9 HOXB3 HOXB4 HP1BP3 HPCAL1 HRCT1 HSD17B2 HSPD1 HTR7 HYI ICA1 ICA1L IDH3B IL11 INCENP INHBE INSIG1 INTS6 INTU IRF7 ITGB3BP ITPKA JRKL KATNAL1 KCNE4 KCNG1 KCNMA1 KCNT2 KCTD14 KDM3A KIAA0232 KIAA0753 KIF15 KIF18A KIF23 KIF4A KLF12 KLHDC9 KLHL13 KLHL17 KLHL3 KRT14 KRT81 KRT86 KRT9 LEPR LETM1 LGR4 LIME1 LIMK2 LIN52 LIN7A LIN9 LMAN1 LPAR6 LRP8 LRRC45 LZTS1 MACROH2A1 MAGEA11 MAGEA12 MAGEA6 MAGEC2 MAP2 MAP2K3 MAP3K4 MAPDA MAPK11 MAPK14 MAPK8 MAPK8IP3 MATCAP2 MBNL2 MCCC2 MCM10 MCOLN3 METTL2A METTL6 MIB1 MICA MID2 MND1 MORF4L1 MPG MPP4 MRPL10 MRPS14 MRS2 MSH5 MTF2 MTFP1 MTG1 MTHFD2 MTHFSD MXD3 MYBPH MYPN NAF1 NAP1L1 NBPF14 NCAPD3 NEK7 NF2 NFATC1 NFATC4 NFE2 NHLRC3 NKIRAS2 NLE1 NLRP3 NMU NOC2L NOD1 NOL12 NOL3 NPAT NPHP4 NR2C2 NSD1 NUAK2 NUF2 OAS2 ODAD4 OSBP2 OSGEPL1 PAGE2 PAGE2B PAN2 PANK2 PANK4 PANX2 PARG PARP16 PAX6 PCDH10 PCDHB5 PCGF5 PCIF1 PDE1C PDE8A PDSS1 PGBD2 PGGHG PGGT1B PHC2 PHTF2 PIEZO2 PIF1 PIGA PIGN PIK3CB PITX2 PKIA PLA2G4B PLCB4 PLD2 PLK1 PLK2 PLSCR1 POLQ POMT1 PPHLN1 PPM1G PPP1R12B PPP2R2B PPP2R3B PRKX PRR11 PRSS53 PSEN1 PSG1 PTPA PTPN9 QPCT QTMAN RAD51D RAD54L RAD9A RALGPS2 RAP1A RASD2 RAVER2 RBM12B RCCD1 REC8 REEP3 REEP4 RELN RFC3 RNF122 RNF138 RNF19B RNF212 RNFT1 RNFT2 RPL36A RTN3 RUNX1 RUNX2 SALL4 SAMD3 SARM1 SAXO6 SCAPER SCARF2 SCN2A SCNN1D SEC14L2 SEPSECS SGO1 SGPP1 SGSM3 SHISA2 SHPRH SIAH1 SIPA1L3 SLC16A9 SLC22A5 SLC25A15 SLC25A20 SLC25A40 SLC2A11 SLC37A3 SLC39A9 SLC41A2 SLC45A3 SLC7A11 SLC7A6OS SLCO1B3 SLFN5 SMC4 SMN1 SMURF1 SNAP25 SNRNP70 SNX14 SORD SOX13 SOX18 SPECC1 SPIN2B SPPL2B SPRY4 SREK1 SS18 SSH1 STARD7 STAU1 STRADA SULT1A4 SUOX SYPL1 SYT1 SYTL2 TAF1L TARBP1 TARDBP TASP1 TBC1D3B TBC1D3G TBL3 TCEAL1 TCF19 TCOF1 TERT TGFB2 THADA THRAP3 TKFC TLL1 TLX2 TMEM120B TMEM130 TMEM168 TMLHE TMPRSS15 TMTC4 TNFRSF25 TNIP3 TOE1 TOM1L1 TP53TG3 TPM3 TRAF4 TRAIP TROAP TRUB1 TSLIG3C TSPY2 TSPYL2 TSPYL4 TTC13 TTLL7 UBA2 UBE2A UBE2D3 UBE2L3 UBE2L6 UBE2V1 UCN2 UHRF1 USP21 USP32 USP37 VASP VCX2 VEPH1 VPS13C WDR27 WDR5 WDR73 WIPF1 WNT7B WTAP WWC1 WWTR1 XRCC3 XRN1 YAF2 YTHDC1 YTHDC2 ZC3H12A ZC3H18 ZIC4 ZKSCAN3 ZMYND11 ZNF160 ZNF184 ZNF200 ZNF202 ZNF224 ZNF24 ZNF250 ZNF254 ZNF256 ZNF3 ZNF304 ZNF33A ZNF34 ZNF443 ZNF451 ZNF484 ZNF518A ZNF655 ZNF682 ZNF692 ZNF74 ZNF75D ZNF776 ZNF792 ZNF804A ZWILCH ZWINT ZXDA

Column: 12015_2012_9365_MOESM8_ESM.xls-hNSSC-Elements_only_in_hNSSC
Genes (94): ABI1 ACACA ADH1B AKAP12 APOBEC3C ARID5A ASB5 BEX1 C1QTNF6 CABLES2 CALB2 CBX8 CCDC8 CDKN1C CEACAM1 CETP CLCNKA COL5A3 CRTC1 CSMD2 CYFIP2 EEF1A2 EPC1 EPHB6 ERC1 ERMP1 ETNK2 FBXO2 FCGBP FGFR1 FNDC3A GATA2 GNG2 GPRC5A GSTO2 GTF2IRD1 HHEX HOXA11 IL1RN IL21R IL27RA KCNN2 KCNS1 LMTK3 MAP3K8 MAP6 MME MMP23B MRTFB MT1F NBPF3 NCKAP5 NEFM NFE2L3 OLFM4 ORAI3 PAMR1 PCDHGC3 PLA2R1 PLP1 PRSS3 PSORS1C1 PTGER1 PTH1R RAC3 RCOR2 RELL2 RTKN RTL3 SBSPON SCUBE3 SERPINB2 SHANK3 SLC29A2 SLC4A8 SNN SNX12 SOX11 STAP2 STAT4 STXBP2 STXBP6 TMEM26 TNRC6B TRPC6 TUB UBL4B VANGL2 VSIG1 WNK4 ZC3H14 ZNF205 ZNF467 ZNF608

Column: 12015_2012_9365_MOESM8_ESM.xls-hASSC-Elements_only_in_hASSC
Genes (96): ABCC9 ACSS1 ALDH3A1 ALOX15 ANKHD1-EIF4EBP3 AQP9 ARHGEF15 ARMC9 AS3MT ASGR1 ATF6B B3GNT8 B4GALNT1 CBFA2T3 CCL8 CMTR1 COL10A1 COL18A1 COL23A1 CUBN CUL4A DLG5 DYSF EFHD1 EPC2 FAM53B FBXL8 FGR G6PD GPSM3 HACE1 HAND2 HDAC11 HMCN1 HOMER2 HOXB8 KCNJ6 KCNMB4 KLK1 LFNG LIPC LRP4 LRRC8E MAP7 MAST2 MCM8 MMP27 MYCL NDUFS2 NEK3 NFATC3 NFKBIL1 NHSL2 NPAS1 NPR1 NPTX2 NSG1 PBXIP1 PCSK9 PDE4A PHACTR3 PIGZ PODNL1 PPP1R13B PRKAG2 RAB15 RAPSN RASL11B RFLNA RIBC1 RNF112 RTEL1 SENP3 SIT1 SLC26A2 SLC6A11 SLC9A7 SORCS2 SRCAP ST6GALNAC5 STARD5 SYPL2 TAL2 THBS4 TMTC2 TSLP TSPAN13 ULBP1 UPP1 WFDC3 WWC2 ZC3H7B ZNF536 ZNF76 ZNF768 ZNHIT3

Column: 12015_2012_9365_MOESM8_ESM.xls-hATSC-Elements_only_in_hATSC
Genes (231): A2M ABCA12 ABCA6 ACMSD ADAM19 ADAMTSL2 ADCY2 ADCY8 ADORA2A ADPRH ADPRHL1 AFAP1L1 AIFM2 ALDH1A2 ANGPT2 ANGPTL5 ANKRD27 APOC1 ARFRP1 ARHGAP12 ARHGAP20 ARL4D ASPA B4GALT6 BANK1 BCL7A BDH2 BEST1 BIN3 BMP6 BPTF BST2 CAB39L CABP2 CCNT1 CD70 CDC50B CDON CEBPA CHST6 CIDEC CILP CLEC12A CLGN CLIC6 CLTB COX11 CPB1 CPVL CRLF1 CSF1 CSGALNACT1 CYP11A1 CYP19A1 CYP3A5 CYP4X1 CYTL1 DCAF1 DKK1 DLX3 DMPK DNAAF19 DOK7 DUSP16 DYNLRB2 EBF2 ELAVL1 EYA4 FABP4 FAM135A FAM149A FAM167B FAM53A FCF1 FGF7 FGL2 FOXD4L1 G0S2 GALNT12 GALNT15 GALNT9 GCOM1 GFRA2 GJB2 GLDN GPRC5C GRIN2C GSC GSK3A GSN GUCY1A2 HAVCR2 HEXIM2 HLA-DRA HRH1 HS2ST1 HSD11B1 HSD17B6 HSPA12B HSPA1L HTR2B IL12A IMPACT IRAK3 ITGB3 ITIH3 JCHAIN KCNK1 KCNQ3 KIAA0408 KIF6 KRT222 KRTCAP3 LAMC2 LDLRAD3 LMO2 LPCAT2 LPL LRRC17 LRRTM4 MANSC1 MAP7D2 MCFD2 MECP2 MEOX2 MLX MYOC NCF2 NDUFC2 NGEF NKX3-2 NOVA1 NR0B1 NRCAM NTRK2 NUP50 OR4A15 PAK1IP1 PARM1 PCDHGB4 PDCD1LG2 PDE1A PDE4D PDK3 PDK4 PECAM1 PHF3 PHKA1 PILRA PLA2G2A PLA2G2D PLEKHH2 PNLIPRP3 PPARGC1A PPP1R14C PRIM2 PRKCH PRRG4 PTGR2 PTP4A1 PTPRR R3HDM1 RBM39 RERG RETREG1 RFK RFX7 RIDA RIN3 RNPEPL1 RPL37 RPP25 RRAD RRAGD RSAD2 RSPO2 RUNDC3B SBSN SCARA5 SEL1L SERPINA5 SERPINI1 SESN2 SFRP4 SGMS2 SH2D1A SLC12A2 SLC17A2 SLC38A12 SLC43A2 SLCO4A1 SLITRK4 SMOC1 SNCG SNX24 SOBP SOCS7 SOS1 SOX15 SOX8 SP3 SPINK1 ST3GAL6 STK38L STRIP2 STRN SYBU TAB2 TEKT3 THSD1 TMEM255B TMOD1 TNFAIP2 TNFRSF10A TNFRSF1B TNFRSF6B TNFSF13B TNNT3 TRIM35 TRPC4 TTC3 UBXN8 UCN VAMP8 VIP ZBTB2 ZC2HC1C ZFP1 ZNF385B ZNF460 ZNF669

Column: 12015_2012_9365_MOESM8_ESM.xls-hMSC-TERT_hNSSC-Common_elements_in_hMSC-TERT_and_hNSSC
Genes (234): ACSL3 ADAM9 ADCY4 ADNP AGO3 AMMECR1 ANKRD16 APOBEC3B APOLD1 ARFIP1 ARHGAP33 ARID4A ARRDC3 ASB6 ASTN2 ATP6V1H AURKB AVL9 B3GALNT2 BAIAP2L1 BCL10 BIRC5 BRD1 BRD7 BRD9 BTBD7 BUB1 BUB3 CCNB1 CD2AP CDC25C CDC45 CDCA3 CDCA8 CDK8 CDKAL1 CDT1 CENPM CEP250 CEP41 CHAF1B CINP CITED4 CKAP2L CLASP2 CNNM2 COG7 COL4A5 CSDE1 CSNK1G3 CTBP2 CTDSPL2 CTNS CTPS2 CXCL8 CYFIP1 DIP2A DIXDC1 DLGAP5 DNA2 DNAJC11 DONSON DTNA E2F7 ECHDC3 EED ELF2 EPHB2 ETV4 EZH2 F2RL1 FADS3 FBXO17 FER FIBCD1 FKTN FLCN FMO3 FOXC2 FSD1 GDF5 GINS4 GIT2 GK GLB1 GOLGA4 GOLM2 GP1BA GPATCH1 GRB10 GTSE1 HDLBP HIC2 HJURP HNRNPA1 HNRNPM HOOK3 HOXB1 IFT140 IL32 IL6ST JMJD4 JUP KDM5D KIF11 KIF14 KIF2C KIFC1 KLHDC4 KMT2C KMT5B KRT23 KRT34 KRTAP1-3 LIG1 LMNB1 LRIG3 LYPD1 MAZ MCM7 MECR MEX3B MFSD8 MIER2 MIX23 MMP19 MOCS2 MSI2 MSR1 N4BP2L2 NCAPH2 NEK2 NETO2 NFIC NFKBIZ NID1 NLN NOL8 NOLC1 NOMO3 NR2C2AP NRM NSD3 OGFOD1 OIP5 OLR1 OPN3 PAICS PBK PCK2 PECR PHKA2 PIK3C2A PIK3C3 PIK3R4 PIMREG PKNOX1 PLEKHG3 PLK4 PLPPR4 PMS2 POLD1 POLE2 POLM PRDM1 PRKAR1B PRR7 PSG4 PSG7 PSRC1 PTBP2 PXMP4 RAB23 RAD51AP1 RAP1GDS1 RCBTB1 RCHY1 REV3L RHPN2 RRM2 SACK1D SCRIB SEMA3F SERPINB6 SKP2 SLC19A1 SLC38A1 SNRPD3 SOD2 SPAG5 SPC24 SPP1 SV2A SYNJ1 TACC3 TBC1D23 TCIRG1 TFAP2A THG1L TIGD2 TIRAP TJP2 TMEM117 TNFRSF10B TNPO1 TOM1L2 TP53BP2 TRAF3IP2 TRIM46 TRNT1 TTC16 TTK TUBA4A UBA1 UBALD2 UBE2Z UBQLN3 USP4 USP42 USP46 VAC14 VIRMA VWA8 WDR91 ZBTB5 ZDHHC13 ZFP64 ZGPAT ZNF26 ZNF341 ZNF423 ZNF772 ZSCAN2 ZSCAN26

Column: 12015_2012_9365_MOESM8_ESM.xls-hMSC-TERT_hASSC-Common_elements_in_hMSC-TERT_and_hASSC
Genes (41): ACTC1 ATG10 BUB1B CAVIN4 CCN4 CD1C CD74 CYTH1 DGKA DHTKD1 DKK2 DLX1 DUS1L ECE2 ENTPD7 ERBB2 FASTKD1 GAS2L1 HAPLN1 IFT54 INPP5F IQCC LEO1 LYPD6 MGST1 PAIP1 PTPN5 RRP7A SCG2 SFXN5 SHROOM2 SHTN1 SLC25A24 SLF1 SPIN1 STAC TESK2 UNG ZFYVE27 ZNF112 ZNF93

Column: 12015_2012_9365_MOESM8_ESM.xls-hMSC-TERT_hATSC-Common_elements_in_hMSC-TERT_and_hATSC
Genes (115): ABCG1 AKAP10 AMZ2 ANKRD37 ANKRD6 ARL5B BABAM2 BMP4 BPNT1 C3 CCDC66 CCNO CD300LG CDC7 CLK4 COG3 CREBZF CRTC2 CYP27C1 DBR1 DCTN3 DDHD2 DDX28 DNAI2 DOK5 EBAG9 EEA1 ELK3 ESM1 FAM24B FAM91A1 FASTKD3 FRS3 FZD1 FZD8 GABRE GM2A GORAB GPANK1 GPAT4 GPATCH4 GULP1 H2AZ2 HERC5 HIPK3 HRAS HSPA4L ID1 IER2 IFT70A IFT88 ITGA10 ITPR2 KLHL2 KYNU LRFN5 LRP12 LSM5 MAX MCPH1 MLH3 MPI MTHFD2L N4BP2L1 NAP1L3 NDC1 NR3C1 NSUN3 NUDCD2 OSBPL11 PDIK1L PDLIM3 PDLIM4 PDP1 PEX1 PIBF1 PINX1 POLR1G PTGER2 PTHLH RAD51B RARB RBL1 RBPJ RCL1 SH3RF2 SLC2A5 SLC35E4 SLC35G1 SLFN12 SMAD7 SMC6 SPATA2 SRFBP1 STARD8 SUSD2 TEK TFDP2 TIGD7 TIMM17A TM4SF4 TMEFF2 TMEM186 TRIM69 UBA3 UBR1 USP26 WDFY2 ZBTB25 ZBTB41 ZFC3H1 ZFPM2 ZFYVE16 ZNF350 ZSCAN16

Column: 12015_2012_9365_MOESM8_ESM.xls-all_but_hATSC-Common_elements_in_hMSC-TERT_hNSSC_and_hASSC
Genes (143): ACTG2 AGL ANGPT1 ANLN ARHGEF25 ARSD ATP8B1 ATPAF2 B9D1 BAALC BRSK1 CAMKK2 CARD11 CBLN2 CCDC22 CCNA2 CCNB2 CDC42EP3 CDCA7L CENPF CH25H CNN1 COL7A1 COMTD1 COTL1 DCLK2 DHRS4L2 DIS3L2 DOCK2 DOCK6 DOP1A ECSIT EDNRA EFNB2 EFNB3 ELP4 FBLIM1 FBXL6 FGF5 FOXQ1 GALNT10 GALNT5 GBGT1 GGH GLI2 GMPPB GRK6 GSR HAGHL HAS2 HMGB3 HOXA10 HSD17B14 HYAL2 IFT172 IGF2BP3 IL15 INPP4B INPP5J ITGA4 ITGB1 IVD JADE3 JPH2 KCTD15 KIF20A KIFC2 KIT KRT19 KRT80 LMOD1 LONRF1 LSR LSS LYN MATN2 MCM2 MDK MEIS3 MFAP2 MICAL2 MLPH MVK NAA15 NCBP2 NKX3-1 NLGN4Y NOCT NOX4 NPHP3 NR2F1 NRP2 P4HTM PANK3 PCED1B PICALM PIK3CD PKP4 PLCXD1 PLEKHG2 PLEKHJ1 PLPP4 PNKD POLA1 POLE POLR3D POSTN PRPF6 PRSS12 PSG9 RASSF7 RBM3 RBP1 RFLNB RGN RGS11 RNASEH2A SFXN1 SFXN3 SGPL1 SLC25A10 SLC26A6 SLX1A SMARCD1 SP5 ST3GAL1 STK11IP SVIL TEAD4 TENT5B TGIF2 TGM2 TRIM7 TRIP13 TUBB2B UNC13B UNC45A USP33 WHAMM WNT2B ZMYM3 ZNF512B ZNF775
